Paper: PMC9581325
Gene lists read by software from the paper's tables and supplementary files (Rummagene). Names were converted to human gene symbols, whatever the organism studied; row order is not kept.

Column: fimmu-13-996145.nxml--Type_of_Analysis
Genes (5): BTLA, CD274, KLRC1, TIGIT, CTLA4
